Gene lists read by software from the paper's tables and supplementary files (Rummagene). Names were converted to human gene symbols, whatever the organism studied; row order is not kept.

Genes (461): ABCG2, ABHD11, ABHD14B, ABHD6, ABR, ACE2, ACSL1, ADAMTS14, ADGRL2, ADH1A, ADH7, ADTRP, AGFG2, AGO4, AGPAT3, AGPAT4, AHCYL2, AHNAK, AHR, AIG1, ALDH3B2, ALDH9A1, ALDOA, AMOTL2, ANKRD22, ANTXR1, ANTXR2, ANXA5, ANXA6, AQP3, ARPIN, ART4, ASB13, ASCL2, ASPRV1, ASS1, ATP13A3, ATP1B3, ATP2B1, ATP2B4, AUTS2, AVPI1, B4GALNT1, BAIAP2, BCL11B, BEX1, BMPR1B, BNIP3, BTG1, CACNB3, CALML4, CARD10, CASP14, CAST, CAV1, CAVIN1, CBR3, CCDC3, CCDC80, CCNG1, CD55, CD82, CDH1, CDON, CDS1, CELSR1, CEP170B, CFAP43, CHMP4B, CHST15, CHURC1, CILK1, CLDN4, CLDND1, CLIC3, CLK1, CLSTN1, CMIP, CNN2, CNOT12, COL12A1, COL16A1, COL17A1, COL7A1, COL8A1, COMT, COTL1, COXFA4L2, CPEB2, CPOX, CREB3L1, CREBBP, CRYBG3, CST6, CSTB, CTSC, CXCL14, CXCL16, CYB5A, CYB5R3, CYSRT1, DAPP1, DBI, DDR1, DEGS1, DGAT2, DGCR6, DHRS7, DIAPH1, DLGAP4, DLK2, DLL1, DMKN, DSP, DUSP14, DUSP7, EEF2K, EFNB2, EFS, EHD2, EHD4, EIF6, ELF1, ELL2, ELOVL1, ELOVL4, ENAH, ENDOU, ENGASE, EPHX2, ESRP2, EVPL, EXTL1, EZR, FABP5, FAM110B, FAM162A, FAM25C, FAM81A, FAM89A, FGFBP1, FMO1, FOSB, FOSL2, FTH1, FZD6, GALNT1, GALNT6, GAS1, GAS2L1, GCAT, GDPD2, GGTA1, GJB6, GLRX, GLS, GLTP, GNAI1, GPX1, GRAMD2A, GRHL3, GSTO1, H2AJ, HAGH, HBEGF, HCFC1R1, HEBP1, HIC2, HIVEP2, HMGCS1, HMGN3, HNMT, HOXC4, HPGDS, HSD17B7, HYCC1, ICAM1, IFFO2, IFITM3, IGF2, IGF2BP1, IGFBP2, IGFBP3, IGFBP4, IKZF2, IL13RA1, IL17RC, IL1RAP, IL33, IL6ST, IMPA2, IPMK, IQGAP1, IRX3, IRX5, ITGA6, ITGB4, ITPR2, KCNK2, KCTD1, KDM5B, KDM6A, KLF3, KLF4, KLF5, KLK7, KLK8, KRT1, KRT10, KRT14, KRT15, KRT16, KRT5, KRT77, KRTDAP, L3MBTL3, LAD1, LAMA3, LANCL1, LGALS7, LIMA1, LIMD1, LMO1, LMO7, LRRC1, LY6G6C, LYPD6B, MAFB, MAPRE2, MDFI, MEF2A, MEGF6, MEIS2, MET, METRNL, MGLL, MGST1, MGST3, MICALL1, MIEN1, MIF, MMP2, MN1, MOB3B, MRPL23, MT-CO1, MT-ND4, MTMR10, MVK, MYADM, MYC, MYO1E, MYOF, NAB1, NAGK, NDRG1, NEBL, NECTIN4, NENF, NET1, NFIA, NFKBIA, NGF, NHERF1, NIBAN2, NIPAL4, NOTCH1, NOX4, NPBWR1, NPL, NREP, OAT, OCLN, OGT, ORAI1, OSTF1, P3H2, P3H4, PACSIN3, PAK6, PALLD, PARM1, PCDH1, PCSK2, PDGFC, PDLIM1, PENK, PGAP2, PGLYRP4, PGRMC1, PHACTR2, PHB1, PHLDA2, PHLDB2, PKP1, PLA2G4A, PLAGL1, PLCB1, PLEC, PLEKHH3, PLEKHN1, PLIN3, PLS3, PLXDC2, PNRC1, POLR1D, POLR3G, POPDC3, POSTN, POU2F3, PPL, PPP1R14B, PPP1R15A, PPP1R9B, PPP2R3A, PRDM11, PRODH, PROM2, PRSS23, PRXL2B, PSAT1, PSME2, PTGES, PTGFRN, PTGS1, PTPN14, PTPRZ1, PTS, PYCARD, RAB10, RAB11A, RAB22A, RAB27A, RAB27B, RAB38, RAB3D, RALBP1, RASSF7, RBM47, RBP2, RCN1, RFLNB, RGMB, RHOBTB1, RHOV, RIPPLY3, RNF144B, RNH1, RSRP1, S100A10, S100A11, S100A13, SATB1, SCUBE2, SDC1, SELENOS, SELENOW, SEMA3F, SEMA4D, SERPINB10, SERPINB5, SERPINB7, SFN, SH2D4A, SH3BGRL3, SH3BP1, SHISA5, SIK1, SLC1A3, SLC26A2, SLC27A3, SLC2A1, SLC67A1, SLC9A1, SLITRK6, SMAGP, SMIM10L1, SMIM5, SMTNL2, SNX15, SOCS6, SOWAHC, SOX15, SOX6, SPARC, SPATS2L, SPHK1, SPINK8, SPPL3, SPRR1A, SPRYD3, SPTSSA, SRCIN1, SRPK2, SSBP2, STAP2, STARD10, STARD5, STAT1, STOX2, SVIL, SYNE2, TACSTD2, TANC1, TCHH, TCN2, TENT5A, TFAP2A, TGFBR2, THBS1, THEM5, TIAM1, TIPARP, TLCD2, TLCD3A, TMEM125, TMEM132A, TMEM176A, TMEM176B, TMEM238, TMEM45A, TMEM51, TMEM79, TMPRSS4, TMSB4X, TNNI2, TOR3A, TRIM16, TRIM7, TRIM8, TSC22D1, TSC22D4, TSPAN9, TTC3, TUBA4A, TUBB6, TXNDC17, UGP2, UST, VANGL1, VAT1, VEGFD, VWA2, VWA5A, WLS, WNK2, WNT10A, WNT16, WNT3, WNT3A, WNT4, WNT7B, XBP1, YBX3, ZBTB4, ZBTB7A, ZFAND5, ZFP36L1, ZFP64, ZNF750, ZYX
Column: mmc4.xlsx-Sheet_1-Unnamed_1
Caption: Supplementary Table S4IRS and HS characteristic gene comparison between goats and mice

Genes (545): ABCC4, ABI3BP, ACAT1, ACER3, ACOT7, ACP1, ACSL3, ACTA1, ADAMTS1, ADAMTS17, ADCY7, ADGRG1, ADK, AHCYL1, AIM2, ALCAM, AMMECR1, ANAPC5, ANKRD10, ANKRD29, ANO9, AP2M1, APBB2, APEX1, APLP2, APOE, APOO, ARF5, ARG2, ARHGAP10, ARL15, ARL4C, ARL6, ASAP2, ASCL4, ASF1A, ASPSCR1, ATP5F1A, ATP5F1B, ATP5MC2, ATP6V1B1, ATP6V1G1, AURKAIP1, B9D1, B9D2, BACH2, BCL11A, BCL2, BEGAIN, BGN, BMP4, BMP7, BNC1, BNC2, BNIP3L, BOLA2, C1QTNF12, CACFD1, CADM1, CALHM2, CASZ1, CBR4, CCBE1, CCDC34, CCDC92, CCND1, CCNG2, CCNI, CD200, CD24, CDC25B, CDC42EP3, CDH3, CDK2, CDK4, CDKN2C, CDT1, CENPP, CEP70, CERCAM, CERS4, CETN3, CFAP20, CGNL1, CHAF1B, CHCHD6, CHP1, CHST2, CIRBP, CISD2, CLDN10, CNIH4, CNTFR, COL27A1, COL4A1, COL9A3, COPZ2, CPS1, CPSF4L, CPXM1, CREB5, CSNK1E, CSPG4, CTSL, CTXN1, CUX1, CYFIP2, DAP3, DAZAP1, DCLK3, DCN, DCT, DDI2, DDX39B, DDX5, DDX52, DEK, DENND1A, DENND2B, DKK3, DLX1, DLX2, DLX3, DMD, DOCK10, DONSON, DSN1, DTNB, DTX3, DUT, DVL2, DXO, DYNC2LI1, EDAR, EDN1, EFNB1, EIF2B3, EIF4A3, EIF4EBP1, ELMO1, ELMO2, ELOVL7, EMG1, EMID1, EPCAM, ETV4, EVA1A, EWSR1, EXOSC2, EXOSC5, FAM107B, FAM13A, FAM216A, FGFR1, FGFR2, FKBP1A, FLNB, FLRT3, FN1, FOXE1, FOXM1, FRMD4A, FXYD6, FZD1, FZD7, GADD45G, GALM, GALNT12, GAPDH, GAS6, GCLC, GCLM, GCNT1, GINS1, GINS2, GJA1, GLI1, GMPR, GNAI2, GNB1L, GNG8, GOLGA7B, GPC4, GPM6B, GPR180, GPS2, GPSM2, GPSM3, GRB14, GSTM5, GTF2IRD1, H1-0, H1-3, H2AC25, H2AZ2, H2BC11, H2BC14, H3-3A, H3-3B, H3C8, H4C9, HADHB, HAT1, HAUS1, HAUS4, HIVEP3, HMGB1, HMGCS2, HNRNPA1, HNRNPDL, HNRNPF, HNRNPK, HNRNPLL, HOXB6, HOXC13, HS3ST6, HSD11B2, HSPA2, ICA1, ID4, IDH1, IDH3A, IFT27, IGFBP7, IGSF9, IMPDH2, INTS10, IRAK1BP1, IRX1, IRX2, ISCU, ISM1, ITPA, ITPRID2, KCNIP2, KIZ, KLF13, KRT25, KRT27, KRT28, KRT34, KRT35, KRT71, KRT73, KRTAP17-1, LAMB1, LAMC1, LAP3, LARGE2, LBH, LDLRAD3, LEPROTL1, LFNG, LGMN, LGR4, LGR5, LGR6, LHX2, LINGO1, LMO2, LMO4, LRP4, LRRC4, LRRC42, LRRN2, LRWD1, LSM4, LSM8, LTBP1, LYRM4, MACO1, MAP3K1, MAP4K1, MCM2, MCM4, MCM5, MCM6, MCM7, MDH2, ME1, MED28, MERTK, METTL27, MFAP2, MGP, MICALL2, MIIP, MLF2, MLLT3, MMD, MND1, MOXD1, MPC1, MRFAP1, MSX1, MSX2, MT4, MTMR11, MTMR7, MTX2, MYB, MYCL, MYCN, MYL1, MYZAP, MZT1, N4BP3, NAA10, NAB2, NAP1L5, NAXD, NCAM1, NDUFV1, NELFA, NELFCD, NFATC1, NFE2L3, NHSL1, NIPSNAP1, NMB, NONO, NOTUM, NPNT, NRM, NRP2, NRTN, NSMCE3, NSMCE4A, NUDT21, NUP62, NUP85, NXPE4, NXT1, OIP5, ORAI2, OSCP1, OSGEP, OVOL2, P2RX7, PABPC1, PALM, PAPPA, PAQR5, PBK, PCDH19, PCIF1, PCK2, PCNA, PDGFA, PDHA1, PDLIM7, PDZD2, PDZRN3, PEAK1, PFDN4, PI4K2B, PIANP, PIAS2, PIK3CG, PKIG, PKMYT1, PLGRKT, PLK3, PLK5, PLSCR4, PNLDC1, POLE3, POLR1C, POLR1H, PPIA, PPP1CC, PRDX4, PRIM1, PRIM2, PRKAR2B, PRNP, PRPS2, PRR29, PRR7, PRSS35, PRUNE2, PSMB4, PSMC3, PTCH1, PTCH2, PTMA, PTMS, PTN, PTPRE, PTPRK, PYGB, RAB34, RAB3IP, RAD1, RAI14, RASGEF1B, RASL11A, RBBP4, RBM22, RBM3, RBM8A, RDM1, RETREG1, REXO2, RFC2, RFC3, RFC4, RHBDL3, RHEB, RHEBL1, RHOF, RMND5B, RNASEH2A, RNASEH2B, RNF220, RNF32, RNMT, RPA1, RPA3, RTCA, RTF1, RUNX1, RUVBL2, S100A6, SAP30, SARAF, SARDH, SAT1, SCMH1, SCNN1B, SCX, SEH1L, SELENOK, SEMA3B, SERPINA9, SERTAD4, SF3B4, SGF29, SGK3, SH3BP4, SH3RF1, SHH, SHISA2, SHMT2, SINHCAF, SIVA1, SLC16A7, SLC25A5, SLC39A11, SLC39A8, SLC40A1, SLC43A1, SLC60A1, SLC7A2, SLCO4A1, SMAD7, SMARCD2, SMPDL3B, SMS, SNRPB, SORL1, SOX13, SOX21, SOX5, SOX9, SP5, SPATA24, SPINT2, SRGAP1, SRSF4, SRSF9, SSRP1, SSTR2, ST14, ST6GALNAC2, STEAP4, STMN1, STRN, STX16, STXBP6, SUMO1, SYCE2, SYNM, SYT5, SYTL4, TANGO6, TAX1BP1, TBC1D7, TBX1, TCEAL9, TCF19, TCF3, TCF7L2, TCP1, TECR, TENM2, TFAP4, TFG, TGFB1, TGFB2, TGFB3, TGIF1, TGM5, TIMP3, TIPIN, TK1, TKT, TM7SF3, TMCO1, TMED4, TMEM138, TMEM41A, TMEM54, TMEM64, TMTC4, TMX1, TNNC2, TOMM20, TRIM32, TRPV4, TSEN34, TSPAN18, TSPAN33, TSPAN5, TSPAN7, TUBGCP2, TXNRD2, UBA2, UBALD2, UBB, UBE2A, UBE2E1, UBE2E3, UBE2T, UCP2, UNG, VDAC2, VDR, WIPI1, XRN2, YIF1B, YWHAH, ZBTB38, ZC3H14, ZNRF3
Column: mmc4.xlsx-Sheet_1-Unnamed_2
Caption: Supplementary Table S4IRS and HS characteristic gene comparison between goats and mice

Genes (310): ABCF1, ABHD11, ACAA2, ACOT7, ACOT9, ACSL3, ADM, AHCY, ANTKMT, AP2S1, APOO, ARPC1B, ASPSCR1, ASS1, ATAD2B, ATP5F1B, ATP5IF1, AURKAIP1, B9D1, BAG3, BAMBI, BMP2, BMP4, BZW1, BZW2, C11orf71, CARNMT1, CCDC124, CCDC91, CCND1, CCT2, CCT5, CCT7, CD82, CDC34, CDK12, CDV3, CHD7, CHORDC1, CIAPIN1, CKB, CNDP2, CNPY2, COX5B, COX6B1, CS, CTH, CTSV, CTTNBP2, CUTA, CYC1, CYFIP2, DAPL1, DBI, DCAF13, DCTN6, DDX10, DENND2D, DHX29, DLX2, DMAC2L, DNAJC21, DNAJC7, DNTTIP2, DOHH, ECI2, EEF1E1, EIF2B4, EIF2S1, EIF2S3B, EIF3A, EIF3B, EIF3I, EIF3L, EIF4A1, EIF4G1, EIF4G2, EIF5, EIF5B, ELOC, EPRS1, ETFA, ETFB, ETFDH, ETHE1, EXOSC4, FDPS, FH, FMN1, GAMT, GATM, GCAT, GHITM, GJA1, GLDN, GLRX3, GNL3, GNMT, GSPT1, GTF2F2, GTPBP4, H1-3, H2AJ, H2BC5, HAX1, HDAC1, HDDC2, HERPUD1, HIKESHI, HOXC13, HPRT1, HS3ST2, HSCB, HSDL2, HSPA14, HSPA4L, HSPA5, HSPA6, HSPA8, HSPB8, HSPH1, ID1, ID3, IDI1, IL4I1, INO80, INSIG1, ISCA1, JAG1, KIF21A, KMT5A, KRT35, KRT84, LAMTOR2, LARS1, LCN2, LEF1, LRAT, LRRC42, LYPLAL1, MACF1, MAP7, MBD2, MDH2, MGST3, MKKS, MLYCD, MPV17L2, MREG, MRPL11, MRPL16, MRPL2, MRPL21, MRPL4, MRPL41, MRPS25, MRPS5, MSX1, MTCH2, MTDH, MVK, NAA10, NAA15, NADK, NANS, NAXE, NDE1, NDUFA5, NDUFA6, NDUFAF5, NDUFAF8, NDUFB10, NDUFB2, NDUFB5, NDUFB9, NDUFS7, NDUFV1, NIFK, NME1, NME2, NOA1, NOLC1, NOP56, NSFL1C, NSMAF, NUB1, NUDT16L1, NUDT5, NUP210, OAZ1, OLA1, PADI3, PARK7, PAWR, PCDH7, PCSK1, PDCD4, PGP, PHEX, PHGDH, PMPCB, PPME1, PPP2R5A, PPP3CC, PRMT3, PROM2, PRPH, PRR5L, PSMA4, PSMA5, PSMB1, PSMB2, PSMB4, PSMB7, PSMC3, PSMC5, PSMD1, PSMD12, PSMD7, PSMD8, PSMG4, PSPH, PTPRE, PWP1, QDPR, RAB21, RAD23B, RARS1, RASL11A, RCC2, RET, RHOV, RNF34, RPL11, RPL18, RPL8, RPLP0, RPLP2, RPS27A, RPS3, RPS5, RPS9, RRP12, S100A12, S100A8, S1PR3, SCD, SDAD1, SDF2L1, SDR16C5, SELENBP1, SERBP1, SERINC2, SF3B5, SIRT7, SLC25A13, SLC25A5, SLC30A1, SLC35B1, SLC35G1, SLC3A2, SLC44A1, SLC7A5, SLTM, SMAD7, SMARCA4, SNF8, SNRNP25, SPINT1, SRPK1, STARD10, STK17A, SUCLA2, SUGT1, TAF10, TBL3, THUMPD3, TIMM50, TMEM160, TMEM205, TNNT1, TOB1, TOP1, TPMT, TRAM1, TRAPPC5, TRMT1, TRNT1, TSR1, TTLL7, TUBA4A, TXNL1, TXNRD1, UBE2A, UBE2K, UBN2, UCHL3, UFD1, UQCRQ, USP16, UTP18, VARS1, WDR33, WDR74, WLS, YBX3, YWHAB, ZBTB7A, ZNF296, ZNF385A
Column: mmc4.xlsx-Sheet_1-Unnamed_3
Caption: Supplementary Table S4IRS and HS characteristic gene comparison between goats and mice

Genes (942): AAAS, AATF, ABCB7, ACAD8, ACER3, ACIN1, ACLY, ACTL6A, ACYP1, ADK, AFG2B, AHCTF1, AHI1, AHSA1, AIFM1, ALAD, ALDH18A1, ALDH1A3, ALDH4A1, ALDH7A1, ALYREF, ANAPC13, ANAPC5, ANKRD54, ANKRD9, ANLN, ANP32E, AOPEP, AP3B1, APCDD1L, APEX2, APTX, ARFIP2, ARHGEF19, ARL3, ARMC6, ASPH, ASPM, ATAD2, ATAD5, ATF4, ATIC, ATP1A1, ATP2B1, ATP5F1C, ATP5MC3, ATP5PB, ATRIP, AURKA, AURKB, BARD1, BAZ1A, BAZ2A, BBS12, BCAM, BCL7C, BCLAF1, BCR, BCS1L, BET1, BIRC2, BIRC6, BMP7, BMPER, BMS1, BNC1, BOLA3, BRCA1, BRCA2, BRD2, BRI3BP, BRIX1, BRPF1, BTBD7, BTG1, BTG3, BUB1, BUB1B, BUB3, BUD23, BYSL, C11orf58, C1QBP, C1QTNF12, C21orf91, CACYBP, CAD, CALR, CASP8AP2, CBX2, CBX3, CBX5, CCAR1, CCDC18, CCDC181, CCDC34, CCDC88C, CCL20, CCNA2, CCNB2, CCNH, CCNL2, CCNT1, CCS, CCT3, CCT8, CDADC1, CDC27, CDC45, CDC5L, CDCA2, CDCA3, CDCA8, CDK20, CEBPZ, CENPE, CENPF, CENPH, CENPK, CENPN, CENPT, CENPU, CENPW, CEP135, CEP164, CEP43, CEP55, CEP78, CEP83, CFAP20, CFAP276, CFL2, CGAS, CHAF1A, CHCHD3, CHD1, CHD4, CHEK2, CHPT1, CIC, CIP2A, CIZ1, CKAP2, CKAP2L, CKS2, CLEC4G, CLPTM1L, CLSPN, CMBL, CMTM5, CMTM8, CNBP, CNTRL, COMT, COPRS, COPS3, COQ7, COQ9, COX10, CPAP, CPO, CPSF1, CREBZF, CRELD2, CRNKL1, CRYM, CSAD, CSGALNACT1, CSNK1D, CSNK1G2, CSRP1, CTCF, CUEDC2, CUX1, CWC27, CXCL9, CYP51A1, DACH1, DALRD3, DBF4, DCAF11, DCBLD2, DCK, DCN, DCPS, DCT, DCTD, DCTPP1, DCUN1D5, DDIT3, DDX1, DDX18, DDX27, DDX31, DDX39A, DDX39B, DDX42, DDX46, DDX55, DECR1, DEK, DEPDC1, DEPDC1B, DEPDC7, DGCR2, DGCR8, DGKZ, DHTKD1, DHX36, DHX57, DIAPH3, DIS3, DKC1, DKKL1, DLGAP5, DLX4, DNAJC19, DNAJC2, DNAJC28, DNAJC8, DNAJC9, DNLZ, DNMT1, DNPEP, DNPH1, DNTTIP1, DOCK8, DOK5, DPH7, DPP4, DRC4, DRG2, DTYMK, DUSP23, DYNC2I2, DZIP1, E2F2, E2F7, E2F8, EBNA1BP2, EEF1B2, EEFSEC, EFNB1, EFTUD2, EGFR, EGR3, EHMT2, EIF1AX, EIF2AK4, EIF3K, EIF4A3, EIF4G3, ELAVL1, ELOF1, EMC9, EMD, EME1, EMG1, ENDOG, ENY2, EOGT, EP400, EPM2AIP1, ERCC6L, ESCO2, ETV5, EWSR1, EXOSC3, EXOSC7, EXOSC8, EXTL2, EZH2, FADS1, FAM171B, FAM241B, FARS2, FASN, FBL, FBXO15, FBXO5, FERMT1, FHL3, FKBP11, FKBP3, FKBP4, FMC1, FMO2, FN3KRP, FSAF1, G3BP1, G3BP2, GADD45GIP1, GALK1, GALT, GCC2, GCDH, GEMIN5, GFM1, GINS1, GJC1, GLCCI1, GMPS, GNA11, GOT1, GOT2, GPAT2, GPAT4, GPATCH11, GPATCH4, GPATCH8, GPHN, GPNMB, GPR180, GPT2, GPX1, GSR, GSS, GTF3C5, GUF1, H1-4, H1-5, H2AZ1, H2AZ2, HACD3, HARS1, HARS2, HAT1, HAUS6, HCCS, HDGF, HDLBP, HELLS, HEMK2, HERC2, HINFP, HIRIP3, HJURP, HMGCR, HMGXB4, HMMR, HNRNPA2B1, HNRNPAB, HNRNPM, HOXC8, HPF1, HR, HSP90AA1, HSP90AB1, HSP90B1, HSPA9, HSPD1, HUS1, IARS2, ICE1, ICMT, ID4, IFT27, IFT74, IGFBP5, IGSF8, ILF2, ILF3, IMMT, INCENP, INTS13, IPO5, IQGAP2, IRAK1BP1, ISG20L2, ISYNA1, IWS1, JADE2, KAT8, KHDRBS1, KHSRP, KIF11, KIF15, KIF20B, KIF22, KIF23, KIF2C, KIF4A, KIFC1, KITLG, KLF13, KLHL15, KMT5C, KNL1, KNOP1, KPNB1, KRT19, KRT23, KRTCAP3, KTN1, L2HGDH, L3MBTL2, LARP1, LARP1B, LBR, LCK, LEO1, LHX2, LIG1, LIPT1, LMNB1, LONP1, LPAR3, LPIN2, LRRC45, LSM3, LSM5, LSM7, LTA4H, LTO1, LUC7L, LUZP1, LYAR, LZTS1, MACROH2A1, MALT1, MAN1A2, MANF, MAP2K5, MAP3K5, MAP9, MCAT, MCM10, MCM3, MCM4, MCM5, MCM7, MDN1, MED1, MED16, MED21, MED30, MELK, MEN1, MESD, METAP1D, METTL21A, METTL26, MIA3, MIF, MINDY2, MIPEP, MIS18BP1, MIX23, MMP1, MND1, MORN2, MOXD1, MPHOSPH10, MPHOSPH8, MRM1, MRPL12, MRPL22, MRPL28, MRPL35, MRPL39, MRPL42, MRPL46, MRPL51, MRPL55, MRPL58, MRPS11, MRPS14, MRPS22, MRPS23, MRPS27, MRPS31, MRPS34, MSH3, MSH6, MT2A, MT3, MTAP, MTERF3, MTF2, MTFMT, MTHFD1, MTRES1, MTRF1L, MTX1, MYBBP1A, MYCN, MYH3, MYH7B, NAA38, NAGPA, NAP1L4, NARS1, NARS2, NASP, NCAPD2, NCAPD3, NCAPG, NCAPG2, NCAPH2, NCLN, NCOR1, NDC1, NDC80, NDUFA10, NDUFA12, NDUFA8, NDUFAB1, NDUFAF3, NDUFB4, NDUFS2, NDUFS3, NDUFS6, NEDD1, NEK2, NEMF, NENF, NEO1, NFRKB, NIPSNAP1, NLE1, NME4, NMNAT1, NOC2L, NOC3L, NOL6, NOL8, NOL9, NOP58, NOP9, NPTX2, NQO2, NSD3, NSDHL, NSMCE2, NSMCE4A, NSUN5, NT5C, NT5DC2, NTHL1, NTMT1, NUDT21, NUF2, NUFIP2, NUP205, NUP37, NUP85, NUP93, NUSAP1, NUTF2, NVL, NXT2, OIP5, ORC1, ORC5, OSGEP, PABPN1, PACSIN2, PAFAH1B3, PAGR1, PAK1IP1, PAPSS1, PARP1, PARPBP, PAXIP1, PCGF6, PCNA, PCYOX1L, PDCD11, PDCD5, PDCD7, PDIA5, PES1, PFKL, PGM2, PGS1, PHAX, PHB2, PHOSPHO2, PIGP, PIH1D1, PINX1, PKM, PKMYT1, PKP4, PLA2G4A, PLK4, PLRG1, PML, PNPLA4, POGLUT2, POLA1, POLD1, POLE2, POLQ, POLR1F, POLR1G, POLR2F, POLR2G, POP1, POU2F1, PPA1, PPA2, PPIB, PPIG, PPM1B, PPM1G, PPP4C, PPRC1, PRC1, PRDX3, PRDX4, PRKAG2, PRKAR1A, PRKAR2B, PRMT1, PRPF40A, PRR11, PRRC2A, PRRC2C, PSAT1, PSMA3, PSMA7, PSMB3, PSMB5, PSMD10, PSMD2, PSMD6, PSMG2, PSPC1, PSRC1, PTBP1, PTCD3, PTGER2, PTOV1, PTP4A2, PTPMT1, PTPN1, PTPN18, PUM3, PURA, PUS1, PUS7, PVR, PYCR1, QSOX2, QTRT1, QTRT2, R3HDM1, RAB20, RAB8A, RABEP1, RACGAP1, RAD21, RAD23A, RAD51AP1, RAE1, RALY, RAMP2, RANBP1, RBBP5, RBBP8, RBBP9, RBFOX2, RBM10, RBM28, RBM38, RBM45, RCC1, RCC1L, REPIN1, REV1, REX1BD, RFC1, RFC2, RFC3, RFC4, RHNO1, RHOBTB3, RHOT1, RIMS4, RIOK1, RLIM, RNASEH2B, RNASEH2C, RNF130, RNF187, RNF32, ROCK1, RPAP3, RPF2, RPL10A, RPL26L1, RPL27, RPL32, RPP21, RPP30, RPP38, RPS10, RPS15A, RPS18, RPS4X, RRAS2, RRM1, RRM2, RRP1B, RRP8, RRP9, RRS1, RSBN1, RTN4IP1, RUVBL1, RUVBL2, SACK1D, SAE1, SAFB2, SAMM50, SAP30, SASS6, SAT2, SCAND1, SCARB1, SCN4B, SEPHS1, SETBP1, SF3A2, SF3A3, SF3B2, SF3B6, SFPQ, SGK3, SGO1, SGO2, SGTA, SHH, SHROOM2, SIVA1, SKA1, SLC1A3, SLC20A1, SLC22A15, SLC25A3, SLC25A33, SLC29A1, SLC35B2, SLC35E3, SLC38A1, SLC39A10, SLC39A14, SLC39A6, SLC43A3, SLC6A6, SLC7A1, SLC7A11, SLF1, SLX9, SMARCB1, SMARCC1, SMC1A, SMC2, SMC3, SMC4, SMC6, SMG5, SMG6, SMNDC1, SMPD4, SNCAIP, SNRNP200, SNRNP40, SNRPA, SNRPA1, SNRPB, SNRPD1, SNRPD3, SNRPN, SNTB2, SNW1, SON, SPC24, SPC25, SPDL1, SPEN, SPPL2A, SPR, SQLE, SREBF2, SRFBP1, SRRM1, SRRM2, SRRT, SRSF11, SRSF2, SRSF4, SRSF7, SRSF9, SSRP1, STAMBPL1, STC1, STK16, STK39, STOML2, STRAP, STT3A, STXBP6, SUB1, SUDS3, SUPT16H, SUZ12, SYMPK, SYNCRIP, TAF5, TALDO1, TARBP1, TARDBP, TBC1D31, TCERG1, TCF19, TCF3, TCN1, TCOF1, TCP1, TEDC2, TEX30, TFAM, TFB2M, TFDP1, TGS1, THAP7, THG1L, THOC1, THOC6, THOP1, THRAP3, THUMPD1, THYN1, TIMELESS, TJAP1, TKT, TLN2, TM7SF3, TMA16, TMED4, TMEFF1, TMEM106C, TMEM120A, TMEM126B, TMEM183A, TMEM218, TMEM258, TMPO, TMUB1, TNFRSF6B, TNRC6B, TNS4, TOMM70, TOP2A, TOPORS, TPR, TPRKB, TPX2, TRAP1, TRIM28, TRIM37, TRIP13, TRMT2A, TSEN2, TSFM, TSPAN18, TSPAN6, TTC14, TTC27, TTK, TTLL1, TUBA1B, TUBB, TUFM, TXNDC12, TXNDC17, TYW3, U2SURP, UBE2S, UBE2T, UBN1, UCKL1, UFSP1, UHRF1, UMPS, UNC5C, UQCRC1, URB1, URI1, UROD, USP1, USP36, USP39, UTP11, UTP20, UTP25, UTP3, UTP4, UXT, VAV3, VCP, VDAC1, VDR, VGLL4, VPS36, VSNL1, WDHD1, WDR18, WDR3, WDR43, WDR76, WIF1, WNK3, WNT10A, WNT5A, WRNIP1, XRCC1, XRCC5, XRN2, YAE1, YEATS4, YLPM1, YRDC, YTHDF3, YWHAE, YY1, ZBTB3, ZC3H8, ZNF236, ZNF24, ZNF281, ZNF326, ZNF335, ZNF454, ZNF830, ZNHIT6, ZNRD2, ZNRF3, ZSCAN21, ZWILCH
Column: mmc4.xlsx-Sheet_1-Unnamed_4
Caption: Supplementary Table S4IRS and HS characteristic gene comparison between goats and mice

Genes (562): ABCA12, ABCD1, ABHD5, ABI1, ABLIM1, ACADVL, ACAP1, ACE2, ACP5, ACP7, ACSL1, ACSM1, ADCK5, ADGRF4, ADGRG6, ADTRP, AFDN, AHNAK, AHSG, AKR1D1, ALAS1, ALG14, ALOX15B, ANAPC2, ANKH, ANKRD29, ANKRD35, ANKRD55, ANO10, ANXA1, APCDD1, APPL2, AQP9, AREG, ARFIP1, ARG1, ARHGAP18, ARRDC4, ASL, ASPG, ASPRV1, ATP10B, ATP11B, ATP13A5, ATP6V0A4, ATP6V0B, ATP6V1C2, ATP6V1H, ATP8B1, BAALC, BAIAP2, BAIAP2L1, BARX2, BBOX1, BCO2, BHLHE40, BICD2, BICDL2, BLNK, BLOC1S2, BTC, BUD31, C1GALT1, C1QA, C1orf116, CA2, CALCOCO2, CALD1, CALML5, CAMKK1, CAPSL, CARHSP1, CASP14, CAST, CCDC127, CCDC183, CCDC186, CCDC6, CCL5, CD44, CD69, CD9, CDH1, CDKN1A, CDKN2AIP, CEACAM16, CERS3, CFP, CFTR, CHCHD7, CHL1, CHMP2A, CHMP4B, CIART, CKM, CLCA2, CLCN3, CLDN1, CLDN4, CLDND1, CLIC1, CLIC3, CLIC4, CLIP1, CLIP4, CLTB, CMYA5, CNFN, CNN3, COBL, CPEB2, CPEB4, CPM, CRYAB, CRYBG1, CRYBG2, CRYGN, CRYL1, CSRNP1, CSRP2, CST3, CST6, CSTA, CUL3, CWH43, CYLD, CYP17A1, CYP1A1, CYP2W1, CYP4B1, CYP4F22, CYRIA, DAAM1, DEGS2, DENND2C, DHX32, DIPK2A, DLGAP4, DLX5, DNAJB4, DNASE1L2, DOCK4, DSC1, DSC2, DSG1, DSG4, DSP, DUSP1, DYNC1LI1, ECPAS, EDF1, EFHD1, EHF, EIF1, ELF1, ELF5, ELL2, ELOVL4, ELOVL7, EMB, EMC4, EMC7, EMP1, EMP2, ENAH, ENDOD1, ENGASE, EPCAM, EPHA4, EPHX2, ERBB3, EREG, ERMP1, ESRP1, EXPH5, EZR, F2RL2, F3, FABP9, FAF1, FAM32A, FAM81A, FBP2, FGF21, FHIP1A, FOXC1, FRMD3, FXYD6, FZD6, GABARAPL2, GABRP, GADD45B, GAN, GATA6, GCNT7, GDPD3, GIPC1, GJB2, GJB4, GLTP, GNG2, GOLGA7, GPR155, GPR87, GPRC5A, GPRC5D, GPX2, GSDMA, GSDMD, GSN, GYG1, HACL1, HAGH, HBEGF, HCK, HEBP2, HEPHL1, HES1, HIPK3, HK1, HKDC1, HM13, HMOX2, HOMER2, HOOK3, HS3ST6, HSD17B14, HSD17B8, HSPA2, HSPB1, HTATIP2, IDH3A, IER3, IFI30, IGFLR1, IL10, IL17RC, IL18, IL20RB, IL22RA1, IL33, IL36R, IL38, IL6, IMPDH1, IRF7, ITM2B, ITPKC, ITPRID1, ITPRID2, JAK1, JMY, JUP, KCNK7, KIF13B, KIFC3, KLC3, KLF3, KLF4, KLF5, KLHL4, KLK10, KLK12, KLK14, KLK5, KLK6, KLK7, KLK8, KPLCE, KRT1, KRT10, KRT14, KRT17, KRT33A, KRT36, KRT39, KRT4, KRT5, KRT7, KRT77, KRT79, KRT80, KRT85, KRTAP11-1, KRTAP3-1, KRTDAP, LAMP2, LAP3, LAPTM4A, LCP1, LGALS3, LGALSL, LIPK, LLGL2, LONP2, LPCAT2, LRRC1, LRRC15, LRRC26, LSMEM2, LY6G6D, LYPD2, LYPD3, LYPD5, LYPD6B, LYST, MAB21L4, MACC1, MAP1LC3A, MAP3K8, MAPK13, MAPK15, MAPKAPK3, MAPT, MARK1, MARVELD3, MAT1A, ME1, METRNL, MGP, MGST1, MGST2, MICAL2, MKNK1, MMP7, MOSPD1, MPZL3, MRC1, MRPL14, MSRB3, MST1R, MT4, MTMR2, MTURN, MUC15, MYH14, MYH6, MYO18A, MYO1B, MYO1E, MYO6, MYRFL, NAAA, NAALADL2, NAPRT, NCMAP, NDEL1, NDFIP2, NDRG2, NDUFB7, NFE2L3, NFIL3, NIBAN1, NIPAL3, NKD1, NKPD1, NOXA1, NPPB, NRG2, OAS1, OCLN, OR51E1, OS9, OSER1, OSTF1, OTUB2, OXR1, PAGE4, PALMD, PARD6B, PCDH1, PCSK1N, PCSK6, PCYOX1, PDZK1, PDZK1IP1, PECAM1, PERP, PIBF1, PIM3, PITX1, PLA2G7, PLBD1, PLCB4, PLCD1, PLEKHM2, PLIN2, PLK3, PLS3, PNLIPRP3, PNPLA8, POF1B, POLB, PON3, PPL, PPP1R14C, PPP1R1A, PPP2R1B, PPP2R2B, PPT2, PRDM1, PRKG2, PRP4K, PRSS27, PSORS1C2, PSTPIP2, PTGR1, PTK6, PTPN13, PTPRZ1, RAB10, RAB11FIP1, RAB15, RAB17, RAB18, RAB24, RAB25, RAB27B, RAB2A, RADIL, RAP1GAP, RASAL2, RASEF, RASGEF1B, RASSF9, RBP2, RDH12, REC8, REEP3, REEP5, RERG, RGS12, RHEX, RHPN2, RIN2, RIOK3, RNASEK, RNF149, RNF180, RNF19B, RNF39, RORA, RPS6KB2, S100A11, S100A2, SACK1A, SACK1B, SACK1H, SAMD9, SBDS, SBSN, SCEL, SCIN, SCN9A, SCNN1B, SCP2, SDC4, SECISBP2L, SEMA3F, SERPINA1, SERPINA12, SERPINB5, SERPINB8, SERPINE3, SFN, SGK1, SGMS2, SHF, SIAH2, SLC12A2, SLC16A11, SLC22A5, SLC26A2, SLC38A3, SLC39A8, SLC40A1, SLC47A2, SLC52A3, SLC67A1, SLC6A18, SLC7A4, SLC7A8, SLCO3A1, SMPDL3B, SMTNL2, SMYD2, SORL1, SORT1, SOX9, SPINK4, SPINK5, SPINK6, SPINT2, SPMAP2, SPP1, SPPL3, SRI, STAP2, STAR, STC2, STEAP4, STIM1, STX11, STX19, SUCO, SULT2B1, TACC2, TACSTD2, TARS1, TBC1D2, TCF25, TEC, TEX14, TEX264, TFF3, TGM1, THEM5, TIPARP, TLCD1, TM4SF1, TM7SF2, TM9SF2, TMBIM6, TMEM154, TMEM59, TMEM87A, TMEM9B, TMOD3, TMPRSS4, TOM1, TPM1, TPRG1, TRIM29, TRIM59, TRIP11, TSC22D2, TSPAN2, TSPAN33, TSPO, TTC38, TUBB2A, TXN, TXNIP, UBC, UBFD1, UGCG, UPK3B, VAPA, VNN1, VSIG8, WFDC2, WIPI1, WWC1, XG, XKRX, YIPF1, ZBTB16, ZBTB7C, ZFAND5, ZNF205, ZNF655, ZPR1
Column: mmc4.xlsx-Sheet_1-Unnamed_5
Caption: Supplementary Table S4IRS and HS characteristic gene comparison between goats and mice

Genes (57): ABHD5, ACADVL, ANXA1, ASPG, BARX2, BBOX1, CDKN1A, CHL1, CLDN1, CWH43, CYP4B1, DHX32, DUSP1, EMP1, GADD45B, GJB4, GPR87, GSN, HSPB1, IER3, IL20RB, ITM2B, ITPKC, JUP, KLC3, KLK10, KLK5, KRT17, KRT7, KRT79, LAMP2, LGALS3, LYPD3, MAPKAPK3, MST1R, PERP, PIM3, PLBD1, PLCD1, POF1B, PPP1R14C, PTGR1, RAB25, REEP5, RIN2, SACK1A, SACK1H, SBSN, SCEL, SCP2, SDC4, SULT2B1, TMEM9B, TRIM29, TSPO, TXNIP, ZBTB7C
Column: mmc4.xlsx-Sheet_2-Unnamed_8
Caption: Supplementary Table S4IRS and HS characteristic gene comparison between goats and mice

Genes (69): ACE2, ACSL1, ADTRP, AHNAK, ASPRV1, BAIAP2, CASP14, CAST, CDH1, CHMP4B, CLDN4, CLDND1, CLIC3, CPEB2, CST6, DLGAP4, DSP, ELF1, ELL2, ELOVL4, ENAH, ENGASE, EPHX2, EZR, FAM81A, FZD6, GLTP, HAGH, HBEGF, IL17RC, IL33, KLF3, KLF4, KLF5, KLK7, KLK8, KRT1, KRT10, KRT14, KRT5, KRT77, KRTDAP, LRRC1, LYPD6B, METRNL, MGST1, MYO1E, OCLN, OSTF1, PCDH1, PLS3, PPL, PTPRZ1, RAB10, RAB27B, S100A11, SEMA3F, SERPINB5, SFN, SLC26A2, SLC67A1, SMTNL2, SPPL3, STAP2, TACSTD2, THEM5, TIPARP, TMPRSS4, ZFAND5
Column: mmc4.xlsx-Sheet_2-Unnamed_9
Caption: Supplementary Table S4IRS and HS characteristic gene comparison between goats and mice

Genes (26): ACOT7, ACSL3, APOO, ASPSCR1, AURKAIP1, B9D1, BMP4, CCND1, CYFIP2, DLX2, GJA1, H1-3, HOXC13, KRT35, LRRC42, MDH2, MSX1, NAA10, NDUFV1, PSMB4, PSMC3, PTPRE, RASL11A, SLC25A5, SMAD7, UBE2A
Column: mmc4.xlsx-Sheet_3-Unnamed_9
Caption: Supplementary Table S4IRS and HS characteristic gene comparison between goats and mice

Genes (67): ACER3, ADK, ANAPC5, BMP7, BNC1, CCDC34, CFAP20, CUX1, DCN, DCT, DDX39B, DEK, EFNB1, EIF4A3, EMG1, EWSR1, GINS1, GPR180, H2AZ2, HAT1, ID4, IFT27, IRAK1BP1, KLF13, LHX2, MCM4, MCM5, MCM7, MND1, MOXD1, MYCN, NIPSNAP1, NSMCE4A, NUDT21, NUP85, OIP5, OSGEP, PCNA, PKMYT1, PRDX4, PRKAR2B, RFC2, RFC3, RFC4, RNASEH2B, RNF32, RUVBL2, SAP30, SGK3, SHH, SIVA1, SNRPB, SRSF4, SRSF9, SSRP1, STXBP6, TCF19, TCF3, TCP1, TKT, TM7SF3, TMED4, TSPAN18, UBE2T, VDR, XRN2, ZNRF3
Column: mmc4.xlsx-Sheet_3-Unnamed_10
Caption: Supplementary Table S4IRS and HS characteristic gene comparison between goats and mice

Genes (20): BARX2, BHLHE40, CARHSP1, DLX5, EHF, ELF5, HES1, KLF3, KLF4, KLF5, MYRFL, NFE2L3, NFIL3, PITX1, PRDM1, RORA, SOX9, ZBTB16, ZBTB7C, ZNF655
Column: mmc4.xlsx-Sheet_4-Sheet_4_Top_20_expressed_IRS-specifc_transcriptional_factors_between_goats_and_mice
Caption: Supplementary Table S4IRS and HS characteristic gene comparison between goats and mice

Genes (19): AHR, ASCL2, BARX2, FOSB, FOSL2, GRHL3, HOXC4, IKZF2, IRX3, IRX5, KLF3, KLF4, KLF5, MAFB, MEIS2, MYC, NFIA, SATB1, SOX15
Column: mmc4.xlsx-Sheet_4-Unnamed_1
Caption: Supplementary Table S4IRS and HS characteristic gene comparison between goats and mice

Genes (111): ACTB, ADNP, AHNAK, ALCAM, APP, ATF3, ATP1B1, BARX2, BHLHE40, CAPN6, CAV1, CCDC80, CCN2, CILP, CLDN1, CLDND1, COL14A1, CRABP2, CXCL14, CXCR4, CYP26B1, DDX17, DPYSL3, DSC1, DSG1, DST, ECM2, EFNB2, EIF4A2, EMP1, ERBIN, ETS2, FGFR2, FOS, FOSB, FST, FXR1, GADD45G, GATA3, GEM, HES1, ID4, IGF1, IRX2, KLF4, KLF5, KRT1, KRT10, KRT14, KRT15, KRT17, KRT4, KRT5, KRT7, KRTDAP, LGR5, LHX2, LMNA, LMO1, LYPD2, MEF2C, MPZL1, MT-ATP6, MT-CO1, MT-CO2, MT-CO3, MT-CYB, MT-ND1, MT-ND2, MT-ND3, MT-ND4, MT-ND4L, MT-ND5, NCKAP1, NPNT, NR4A2, OTOR, PDGFA, PDK4, PDLIM5, PENK, PMP22, PNRC1, PTCH1, SBSN, SEMA3E, SERTAD4, SHOX2, SOSTDC1, SOX18, SOX9, SPARCL1, SPINK5, SPTBN1, SYNE2, TFAP2A, TFAP2B, TGFB2, THBS2, THEM5, TIAM1, TM4SF1, TOP2B, TPM2, TRIB1, TRPS1, TUT4, TXNIP, VCAN, WWTR1, ZFP36L1
Column: mmc1.xlsx-Sheet_1-Sheet_1_Cluster_0-specifcDEGs
Caption: Supplementary Table S1All cluster-specific DEGs

Genes (279): ACO1, ACTG1, ADAMTS1, ADAMTS4, ADD3, ADGRL2, AFF3, AKAP12, AKR1B1, ANPEP, AP2A2, APLP1, APOE, ARHGAP28, ARHGEF25, ASB9, ASPH, ATP2B1, ATXN7L3B, BASP1, BAZ1A, BCAP29, BCAT2, BCL11B, BCL7C, BEND5, BET1, C1QTNF2, CA11, CAD, CADM3, CALD1, CALR, CAMK1, CAMK2N1, CAPN2, CBR3, CCDC88A, CCN1, CCS, CD248, CDC42EP3, CDC42EP5, CDH6, CDH7, CELF2, CEP170, CHCHD10, CHN1, CLMN, CNRIP1, COL16A1, COL1A1, COL1A2, COL24A1, COL5A2, COLGALT1, COPE, COPG1, COX7A1, CPXM1, CPXM2, CRABP1, CRABP2, CXCL12, DAB2, DBN1, DCLK1, DCN, DCTN2, DDAH1, DDAH2, DDX31, DLC1, DNAJC15, DNPH1, DOK5, DSEL, EGLN2, EMP3, EMX2, EPSTI1, ERRFI1, EXT1, FARP1, FBLN1, FERMT2, FKBP11, FKBP3, FKBP7, FN1, GADD45A, GBP5, GDF10, GLUL, GNG11, GOLIM4, GPR83, GSTA4, H2AZ2, HCCS, HS3ST6, IFI6, IGFBP5, INKA1, IRX3, IRX5, ITFG1, ITGA9, ITGB5, JAM3, KIAA1217, KIF5B, LGALS1, LIMA1, LRP3, LRRC17, LSAMP, LUM, LVRN, LY96, MAGED2, MAN2A1, MAP1B, MAP1LC3A, MAPRE2, MARCKS, MATN2, MDK, MED21, MEF2C, MEIS1, METRNL, MEX3B, MEX3D, MFGE8, MICAL1, MMP2, MRAS, MRGPRF, MRPL17, MXRA5, MYC, MYG1, MYH10, MYL6B, NCKAP5, NCOA1, NECTIN3, NES, NICOL1, NOVA1, NSMCE1, NUMBL, OGN, OLFML2B, OLFML3, P4HA2, PAFAH1B3, PCBD1, PCBD2, PCDH18, PDE4D, PDZRN3, PENK, PID1, PITX2, PKDCC, PKM, PLAC9, PLEKHA5, PLEKHO1, PLOD3, POFUT2, POPDC1, POSTN, PPA2, PPIB, PROS1, PRR16, PRRX1, PSME1, PSME2, PTH1R, PTOV1, PTPMT1, PTPRD, PXDN, PYCR1, RABAC1, RALA, RALGPS2, RASSF8, RBFOX2, RBMS2, RBP1, RBPJ, RCAN2, RDX, RGMA, RGMB, RHEB, RHOQ, ROBO2, RPS16, RPS20, RRBP1, RTRAF, RXRG, S100A10, SCG3, SDC2, SDF4, SEC61A1, SEC61G, SELENOM, SEPTIN11, SERF2, SERPINH1, SH3BGRL, SLC22A17, SLC25A3, SLC37A3, SLC39A7, SMARCA2, SMARCD3, SNAI2, SNRPD3, SNTB2, SOX4, SPARC, SPON2, SPR, SRGAP1, SRI, STAMBPL1, STK3, STX7, SUB1, TBCB, TCF12, TCF4, TCF7L2, TGFBI, TGFBR3, TIMP1, TIMP2, TLE5, TMEM178A, TMEM35A, TMEM47, TNC, TNFAIP6, TPST1, TRIP6, TSPAN11, TSPAN6, TSPAN7, TTYH2, TTYH3, TUBA1A, TUBB, TUBB2A, TUBB2B, TUSC3, UBXN4, UCHL1, UST, UTP11, VCAN, VEZF1, VIM, ZC3H13, ZEB1, ZEB2, ZIC3, ZNF536, ZNF608, ZNF618
Column: mmc1.xlsx-Sheet_2-Sheet_2_Cluster_1-specifc_DEGs
Caption: Supplementary Table S1All cluster-specific DEGs

Paper: PMC8864196 (part 2 of 4)
